Paper: PMC10542540
Gene lists read by software from the paper's tables and supplementary files (Rummagene). Names were converted to human gene symbols, whatever the organism studied; row order is not kept.

Column: media-1.xlsx-Table_S2-Supplementary_Table_2_RBM20_predicted_interactors_top_200
Caption: data. As expected, trans-C successfully identifies the Greek islands in mOSNs (AUROC = 0.93; **Table S1**)
Genes (135): ABCA7 ABCG1 ADGRG1 ADGRG3 AKAP1 AMZ2 ARHGAP45 ARHGEF7 ARL2BP ARVCF ASPN ATP5MG ATP5PO BACE2 BLM BLOC1S3 CACNA1C CAMK2D CAMK2G CBR3 CBS CCR5 CDC16 CEP43 CETP CHRDL2 CLDN14 CNN2 COG3 CORO7-PAM16 CRHR1 DERL3 DIP2C DPH7 DRC4 DRC7 DSCAM DYRK1A EARS2 EDF1 EHHADH ELFN1 F10 F7 FGD3 FGF18 FHOD3 FOXO3B GARRE1 GATA6 GFUS GOLGA8R GPX3 GSE1 HIVEP3 HMG20A HMOX2 HSD17B2 IDH2 IGLL5 IQGAP1 KCNH7 KCNIP2 KIAA0513 KMT2A KRT39 KRT40 KRTAP3-2 KRTAP3-3 LOC102724197 LRFN2 LSS MAP3K13 MCM3AP MED13 MED13L MIF MRAP MRPL41 MTMR1 NDUFAB1 NKX2-5 NKX2-6 NMRAL1 NRG2 OGN OMD PAXBP1 PCBP3 PDLIM5 PEAK1 PELI2 PLLP PNPLA7 PRDM7 PROZ RABL6 RBFOX3 RBL1 RSL1D1 RTN4R SAG SDR42E1 SEMA6D SH3BP4 SIK1 SIK3 SLC25A30 SLC2A11 SLC38A10 SMOC2 SOX1 SPATA19 SRPK1 SYNJ1 TFF1 TFF2 TFF3 TGM3 TMEM259 TMPRSS3 TNFAIP2 TNIP1 TRAF2 TTN UBFD1 ULK2 UMODL1 UPP1 YPEL1 ZBTB44 ZBTB8A ZDHHC7 ZMYND19 ZNF217

Column: media-1.xlsx-Table_S4-Supplementary_Table_4_TF-based_cliques_p-values
Caption: data. As expected, trans-C successfully identifies the Greek islands in mOSNs (AUROC = 0.93; **Table S1**)
Genes (110): ARID3A ARNT ATF2 ATF3 BACH1 BATF BCL11A BCL3 BCLAF1 BHLHE40 BMI1 CBFB CEBPB CEBPZ CREB1 CREM CTCF CUX1 E2F4 E2F8 E4F1 EBF1 EGR1 ELF1 ELK1 EP300 ESRRA ETS1 ETV6 FOS FOXK2 GABPA GATAD2B HSF1 IKZF1 IKZF2 IRF3 IRF4 IRF5 JUND KLF5 MAFK MAX MAZ MEF2A MEF2B MEF2C MLLT1 MXI1 MYC NFATC1 NFATC3 NFIC NFXL1 NFYA NFYB NKRF NR2C1 NR2C2 NR2F1 NRF1 PAX5 PAX8 PBX3 PKNOX1 POU2F2 PRDM15 RCOR1 RELA RELB REST RFX5 RUNX3 RXRA SIX5 SKIL SMAD1 SMAD5 SP1 SREBF1 SREBF2 SRF STAT1 STAT3 STAT5A TBP TBX21 TCF12 TCF3 TCF7 TRIM22 UBTF USF1 USF2 YBX1 YY1 ZBED1 ZBTB11 ZBTB33 ZBTB4 ZBTB40 ZEB1 ZNF143 ZNF217 ZNF24 ZNF384 ZNF592 ZNF687 ZSCAN29 ZZZ3

Column: media-1.xlsx-Table_S5-Supplementary_Table_5_RBP-based_cliques_p-values
Caption: data. As expected, trans-C successfully identifies the Greek islands in mOSNs (AUROC = 0.93; **Table S1**)
Genes (138): AARS1 AATF ABCF1 ADAT1 AGGF1 AKAP1 AKAP8L APEX1 APOBEC3C AQR BUD13 CBX5 CPEB4 CPSF6 CSTF2T DDX1 DDX21 DDX24 DDX3X DDX42 DDX43 DDX47 DDX51 DDX52 DDX55 DDX6 DGCR8 DHX30 DROSHA EEF2 EFTUD2 EIF3G EIF4E EIF4G2 ELAC2 ELAVL1 EWSR1 EXOSC10 EXOSC5 FAM120A FASTKD2 FASTKD4 FMR1 FTO FUS FXR1 FXR2 GEMIN5 GNL3 GPKOW GRWD1 GTF2F1 HLTF HNRNPA1 HNRNPC HNRNPK HNRNPL HNRNPM HNRNPU HNRNPUL1 IGF2BP1 IGF2BP2 ILF3 KHDRBS1 KHSRP LARP4 LARP7 LIN28B LSM11 MATR3 MBNL1 METAP2 METTL1 MORC2 MTPAP NCBP2 NIPBL NOLC1 NONO NPM1 NSUN2 PABPC4 PCBP1 PHF6 PPIL4 PRPF8 PTBP1 PUM1 PUM2 PUS1 QKI RBFOX2 RBM15 RNF187 RO60 RPS10 RPS11 RPS3 RPS6 RYBP SAFB SAFB2 SBDS SDAD1 SERBP1 SF3B1 SF3B4 SLBP SLTM SMNDC1 SND1 SRSF1 SRSF7 SRSF9 SSB SUPV3L1 TAF15 TARDBP TIA1 TRA2A U2AF1 U2AF2 UCHL5 UPF1 UTP18 UTP3 WDR3 WDR43 WRN XRCC6 XRN2 YBX3 YWHAG ZC3H11A ZC3H8 ZNF622 ZNF800 ZRANB2
